Paper: PMC3633873
Gene lists read by software from the paper's tables and supplementary files (Rummagene). Names were converted to human gene symbols, whatever the organism studied; row order is not kept.

Column: pone.0062382.s001.xlsx-Supporting_Table_1-Unnamed_27
Caption: and vitamin B-12 content in raw milk of 487 first-lactation Dutch Holstein Friesian cows (**Table S1**)  SNP significantly associated with vitamin B-12 content in milk of 487 cows. All 68 SNP significantly associated with vitamin B-12 content in raw milk of 487 first-lactation Dutch Holstein Friesian cows, with for each SNP its −log10(P-value), genotype effects with standard errors (SE), minor allele frequency, additive and dominance SNP effects with SE and −log10(P-value)s, phenotypic variance explained, indication whether the SNP was added to the model to estimate the total phenotypic variance explained, and information on SNP position, sequence and proximity of genes.(XLSX)  Click here for additional data file
Genes (16): ARHGEF33 DAAM1 DHX57 DNAAF11 FAS HECW1 KCNK9 KHDRBS3 LIPC OSBPL3 PHF20L1 PRUNE2 RSU1 SLC4A2 TMEM71 TRAPPC9

Column: pone.0062382.s001.xlsx-Supporting_Table_1-Unnamed_28
Genes (16): ACTA2 ADAM18 BCAS4 CDK5 ESYT2 FHIP2A GEMIN6 KCNK9 MORN2 NR2F2 PHF20L1 SGCD TMEM71 TRAPPC9 TSHZ1 YBX3

Column: pone.0062382.s001.xlsx-Supporting_Table_1-Unnamed_29
Genes (7): ASIC3 CSPG5 DHX57 PHF20L1 PYROXD2 STAMBPL1 TG

Column: pone.0062382.s001.xlsx-Supporting_Table_1-Unnamed_35
Genes (13): ADNP DNAAF11 DYNC2I1 FASTK IDO1 LOXL4 MORN2 PHF20L1 PTGR3 SCAP SOS1 STYK1 TMEM71

Column: pone.0062382.s001.xlsx-Supporting_Table_1-Unnamed_36
Genes (7): ARHGEF33 DNAAF11 DPM1 IDO2 PTPN23 TMEM71 TMUB1
